Gene lists read by software from the paper's tables and supplementary files (Rummagene). Names were converted to human gene symbols, whatever the organism studied; row order is not kept.

Genes (9): ABCC3 ATP7B BCLAF1 CTNNA1 EP300 ERCC2 HIF1A RAD21 SEMA3C
Column: fonc-13-1192843.pdf-2-Gene

Paper: PMC10324607
